Paper: PMC4599732 (part 1 of 2)
Source: Rummagene, which extracts columns of genes from supplementary tables. Genes are given as human symbols even where the study used another organism, and not in the table's order.

Column: pone.0139446.s009.xlsx-Paclitaxel_Signature-Unnamed_1
Caption: of the top 250 transcripts that are consistently up- and down-regulated in the cMap (**S2 Table**)  Paclitaxel optimal signature and GO enrichment analysis.(XLSX)  Click here for additional data file
Genes (227): TULP3, TAF1B, PIMREG, NUSAP1, CDH6, HAP1, TRIB3, ZNF22, NFX1, MED13L, IL16, SPRY1, PDE3B, CHAC1, PSRC1, PDIA5, RNF19B, JMJD4, ANKRD11, CXCL12, CDCA8, LDLR, SMYD2, L1CAM, TMEM106C, MRPS18A, CEBPG, SFN, SUPT6H, TNPO2, MARK4, POMGNT1, CREB3L2, RXRA, HECW1, RANBP1, INSIG1, HERPUD1, SEL1L, PBX3, EDEM1, STX3, TLE3, RING1, TNFSF9, GLRX3, DHCR7, MICALL1, CNOT9, CDR2, PHLDA2, KRAS, PRKD3, DDX10, KIF2C, MRC2, ELF4, NCAPD2, WDR1, ZCCHC2, KHNYN, NR4A2, GFPT1, BMAL1, EPS15L1, BCL7A, C2orf42, SPA17, LITAF, SEC31A, TRIP6, IPO9, CENPE, CENPA, NCOR1, MGAM, ITM2B, NMRK1, LPP, UBR2, PCK2, CBFA2T2, STARD3, SEC61G, PCBP1, ARHGAP19, RPAP1, PPWD1, KBTBD2, SNRPD1, MFSD11, DCUN1D2, HPSE, ATF7IP, SETD2, USP47, FAF2, ATRX, CFLAR, PRRC2A, MKI67, KIF15, DTNA, SCAMP1, MED27, PAX1, PCNX1, GMEB2, MRPS31, BEX1, COQ7, USO1, LRP3, SIK3, SYT1, ELK1, HIBCH, ALG8, GOLGA2, FOCAD, NSDHL, DIAPH1, TRAPPC9, GPSM2, CDC20, UBAP2, ERCC8, RUFY1, PGF, RAB32, ZNF609, PSMD12, RALB, KAT6B, FERMT2, PDS5A, TLR4, AGPAT3, FKBP14, PLK1, ABCC5, SEC61A1, PKP1, TUBA1A, SUPT3H, EBAG9, SBNO1, STAU2, MAP1S, PLS1, TMED9, GRAMD1B, CHMP4A, CEBPB, COX4I1, TROAP, TUBGCP4, IDI1, CDC42BPA, TOP2A, SIGLEC5, TUBGCP2, ADCK2, SNX4, GOLPH3L, NCOA3, GTSE1, CRLF3, CERT1, AKAP13, SPPL2B, COA1, SIRT5, DEPDC1, GPATCH8, TLE1, TES, SEPHS1, SQLE, LYN, RSRC2, RAB3GAP1, RALBP1, COL5A1, WSB1, NCK2, GAB2, UTP20, LDB1, SLC7A1, MCTP1, GTPBP4, ATF4, MAP2K7, JUND, SLC29A2, MANF, RELB, SPATS2, NFATC1, RXYLT1, DCLRE1C, TIMM10, MOCOS, CBX6, MAVS, ZNF165, KIF4A, FNDC3B, TLR5, TMEM132A, CKAP5, PLIN2, KMT2A, CENPF, NLK, NRF1, ABRAXAS2, S100P, SPCS3, CRELD1, IER3, SRPK2, LTB4R, MBD3, BORA, CEP63

Column: pone.0139446.s009.xlsx-Paclitaxel_Signature-Unnamed_5
Caption: of the top 250 transcripts that are consistently up- and down-regulated in the cMap (**S2 Table**)  Paclitaxel optimal signature and GO enrichment analysis.(XLSX)  Click here for additional data file
Genes (224): IER2, PSMC3IP, CHD9, UBE4B, MCM4, CACFD1, PRDX3, ORC1, IL13RA1, FOXJ2, SUGP1, SIRT7, TRIB1, SIVA1, SIPA1, NDUFAF1, MOGS, ZNF12, KLF10, SON, HSDL2, KLHL26, SPG11, RAI14, YWHAZ, VAMP3, SPAG1, GCC1, MB, PPIL2, VKORC1, ADGRA3, CHST10, ARF6, GLA, MDM2, ABT1, TBCC, METTL18, ZNF473, FUBP1, TRNAU1AP, RPS28, PCTP, DNAJC8, DICER1, UNG, GABARAPL2, SMARCD2, CALM1, DHX57, AFG2B, ATP13A3, N4BP2L2, U2SURP, DNAJC7, RIOK3, LRPPRC, ATP6AP2, E2F1, TRAF4, OSBPL10, SMARCA2, TRMT61A, TUSC2, HMG20A, GSTM2, PRKAG1, NCDN, SRSF8, METTL3, MED23, KARS1, COXFA4, IDH2, RETSAT, ID1, GLS, RBM48, GTF3C4, PSAP, NUP58, YJU2, ZNF586, NAA15, CDK16, DOHH, MTHFS, OXSM, NDUFB8, PRKAB1, ACTG1, ROCK2, KPNA4, TSPYL4, DONSON, FZR1, TRIM32, RSRP1, COX8A, RAB2A, KLHDC3, PRMT2, RBM4, TTF1, AP3M2, NXT2, PGK1, ERLIN1, RPL37A, TLE5, SMPD1, KLHDC10, SAP18, POLD4, PDCD6, ILRUN, KHDC4, PSMB10, NCAPG2, SLC7A6, LIMS2, PCMT1, SLC25A22, LRIG2, NFATC2IP, CHD8, SS18L1, CUL4B, PAPOLA, ZNF468, QRSL1, RER1, ACVR2A, EDRF1, TUT4, UBE2N, NOP16, DGCR8, MOCS2, HNRNPU, DHRS1, JUNB, ZBTB7A, ANKRD46, CEBPD, XPO7, CASP8, CLPB, HEXIM1, RAD17, KLHL9, RBM5, CAND1, PNISR, IL1RN, MAN1B1, SDF2, SMUG1, IDH3G, MCMBP, SNU13, GMCL1, CNOT8, HNRNPDL, FEN1, RCAN1, PHKA2, HNRNPH3, PPFIA3, FAM234B, C2CD2L, PPP5C, SLC35H1, VPS72, PIGB, DHX9, TSEN2, HSPA4L, NR3C1, CCNE2, SMARCC2, APP, USP14, SMARCA5, WDR1, PRP4K, THOP1, ETV1, H2BC9, DUSP11, ALDH18A1, MFSD12, ZMAT3, RAB23, APBB3, UQCRC2, SPAG9, NIT1, RINT1, H2AC17, PDE3B, FRAT1, PSG9, POLR3K, SEMA4G, H2AC25, PNN, AIDA, ZNF226, UQCRB, CCPG1, ZNF266, PDLIM5, GPR107, SUGP2, ST7, RPL28, COL1A1, RAD51D, HLTF, TBC1D2B, RPE, TBP

Column: pone.0139446.s009.xlsx-GO_EnrichmentAnalisys-Genes
Caption: of the top 250 transcripts that are consistently up- and down-regulated in the cMap (**S2 Table**)  Paclitaxel optimal signature and GO enrichment analysis.(XLSX)  Click here for additional data file
Genes (52): ATRX, CDC20, DHX9, CCNE2, CDC42BPA, MDM2, CEBPB, KLHDC3, MANF, IDH2, PLIN2, CLPB, COL5A1, ALDH18A1, CEP63, CKAP5, ABT1, ACTG1, ELF4, CENPE, DGCR8, GTF3C4, DICER1, COX8A, CHD8, CASP8, HNRNPU, CBX6, ACVR2A, CEBPG, CDCA8, COXFA4, NCAPD2, APP, ALG8, CENPA, CUL4B, ATF7IP, EBAG9, SMARCA2, MAP1S, EPS15L1, GTSE1, BMAL1, SAP18, CAND1, DHCR7, TLE5, HNRNPH3, BORA, CENPF, H2AC17

Column: pone.0139446.s009.xlsx-GO_EnrichmentAnalisys-Unnamed_4
Caption: of the top 250 transcripts that are consistently up- and down-regulated in the cMap (**S2 Table**)  Paclitaxel optimal signature and GO enrichment analysis.(XLSX)  Click here for additional data file
Genes (62): GTSE1, MBD3, SMARCC2, H2BC9, SMARCA2, APP, MARK4, H2AC17, TLE5, IDH3G, DGCR8, ATF4, CCNE2, CXCL12, MED23, MCM4, DNAJC8, TRIM32, CENPA, ACTG1, EPS15L1, COX8A, GMEB2, HNRNPU, FERMT2, CDCA8, ID1, KLHDC3, AGPAT3, NCK2, NUSAP1, AIDA, GTF3C4, HAP1, KRAS, CERT1, CENPF, CENPE, CEBPD, CEP63, E2F1, CBX6, IDH2, KIF2C, PPP5C, CKAP5, IDI1, NDUFAF1, CUL4B, MDM2, CHD9, FEN1, BCL7A, CHMP4A, DICER1, ATRX, CDC20, CASP8, PAX1, TRMT61A, CREB3L2, DHX9

Column: pone.0139446.s009.xlsx-GO_EnrichmentAnalisys-Unnamed_5
Caption: of the top 250 transcripts that are consistently up- and down-regulated in the cMap (**S2 Table**)  Paclitaxel optimal signature and GO enrichment analysis.(XLSX)  Click here for additional data file
Genes (73): E2F1, CXCL12, CDC20, H2AC17, HLTF, NUSAP1, CBFA2T2, EDEM1, COXFA4, PRDX3, COX8A, KIF15, CHMP4A, LDLR, HNRNPH3, DIAPH1, HEXIM1, KRAS, ATF7IP, DHCR7, HNRNPDL, CENPE, TOP2A, DHRS1, DGCR8, NCAPD2, H2BC9, ETV1, CEP63, NSDHL, IDH3G, DNAJC8, EDRF1, CASP8, KMT2A, DCLRE1C, SMARCD2, APP, RELB, UQCRB, TUT4, GTF3C4, LPP, PRKAB1, SMARCA5, SNU13, ALG8, PLK1, TUBA1A, CENPA, DHX9, CDCA8, MCM4, CENPF, SIRT7, CKAP5, GLA, FZR1, TUBGCP4, CAND1, EPS15L1, FEN1, UBE4B, DICER1, MBD3, CCNE2, MDM2, COL1A1, NDUFB8, ORC1, APBB3, PSRC1, INSIG1

Column: pone.0139446.s009.xlsx-GO_EnrichmentAnalisys-Unnamed_6
Caption: of the top 250 transcripts that are consistently up- and down-regulated in the cMap (**S2 Table**)  Paclitaxel optimal signature and GO enrichment analysis.(XLSX)  Click here for additional data file
Genes (71): PSMC3IP, CENPA, SQLE, CDC20, ATRX, IPO9, TES, E2F1, CEBPB, DGCR8, SIVA1, CKAP5, TBP, ELF4, LRP3, ID1, HNRNPDL, HEXIM1, LDLR, SMARCC2, H2BC9, PPIL2, KIF4A, CENPF, FUBP1, NDUFAF1, H2AC25, TUT4, FEN1, CBX6, TUBGCP4, PSRC1, KIF2C, DHRS1, NUSAP1, TUBGCP2, UQCRC2, CAND1, MED23, KAT6B, EDRF1, CERT1, KLHDC3, PNN, HMG20A, EDEM1, UQCRB, CEBPD, CHD8, INSIG1, DHX9, DIAPH1, HNRNPH3, MAP1S, ORC1, APP, H2AC17, COXFA4, KMT2A, CCNE2, CDCA8, LITAF, HNRNPU, GOLGA2, CASP8, CENPE, PRKAG1, LRPPRC, HERPUD1, FZR1, POLD4

Column: pone.0139446.s009.xlsx-GO_EnrichmentAnalisys-Unnamed_7
Caption: of the top 250 transcripts that are consistently up- and down-regulated in the cMap (**S2 Table**)  Paclitaxel optimal signature and GO enrichment analysis.(XLSX)  Click here for additional data file
Genes (75): ID1, CEBPD, MRC2, HEXIM1, STARD3, RANBP1, COXFA4, NUSAP1, SMARCD2, ELF4, CEP63, GLA, LDB1, BCL7A, DGCR8, FKBP14, TRIB1, MKI67, NDUFB8, SMARCA5, PRDX3, H2BC9, RAD17, CENPE, KLF10, NCOR1, FZR1, TRIP6, CENPF, IPO9, POLD4, TUBGCP4, GMCL1, CEBPB, KLHDC3, CHD8, CEBPG, LRCH4, CCNE2, MARK4, MAP1S, TRIM32, DHCR7, UQCRC2, E2F1, CAND1, DICER1, CBFA2T2, HERPUD1, H2AC25, KIF4A, LYN, GLS, INSIG1, NDUFAF1, GOLPH3L, LRP3, RAD51D, DIAPH1, SIRT5, JUND, NCK2, MED23, FUBP1, LDLR, GTSE1, NCAPG2, PRP4K, TTF1, HNRNPU, CREB3L2, TOP2A, PPIL2, KIF2C, CDCA8

Column: pone.0139446.s009.xlsx-GO_EnrichmentAnalisys-Unnamed_8
Caption: of the top 250 transcripts that are consistently up- and down-regulated in the cMap (**S2 Table**)  Paclitaxel optimal signature and GO enrichment analysis.(XLSX)  Click here for additional data file
Genes (75): LDB1, MKI67, FOXJ2, NCK2, FUBP1, MCM4, MDM2, SNU13, DGCR8, LRCH4, FERMT2, ID1, CEBPB, RAD51D, CEBPG, CEP63, DHX9, TNPO2, JUNB, HEXIM1, KAT6B, HPSE, ELF4, KIF2C, CENPF, TSPYL4, INSIG1, RBM4, KPNA4, MRC2, KLF10, NR4A2, EDEM1, MARK4, NDUFB8, SIVA1, RBM5, FEN1, PHKA2, PPP5C, CKAP5, UQCRB, NDUFAF1, NUSAP1, KIF15, MAP1S, NFATC1, HSPA4L, SMARCA5, RUFY1, METTL3, CNOT8, CASP8, POLD4, PLK1, HERPUD1, HNRNPDL, RING1, CHD8, UBE2N, DCLRE1C, NSDHL, MBD3, CEBPD, GLS, NR3C1, GTF3C4, UBE4B, HAP1, GABARAPL2, H2AC25, DNAJC8, CBFA2T2, CENPA, DHCR7

Column: pone.0139446.s009.xlsx-GO_EnrichmentAnalisys-Unnamed_9
Caption: of the top 250 transcripts that are consistently up- and down-regulated in the cMap (**S2 Table**)  Paclitaxel optimal signature and GO enrichment analysis.(XLSX)  Click here for additional data file
Genes (76): KMT2A, UBE2N, HMG20A, CEBPG, PAX1, NCOR1, DUSP11, FZR1, PAPOLA, SUGP1, PSRC1, RXRA, PHLDA2, CENPE, NAA15, GLS, LRCH4, KIF2C, SETD2, DHX9, PRDX3, CHD8, SEC61A1, UQCRC2, MDM2, CREB3L2, CBX6, MBD3, SLC25A22, SIRT7, DIAPH1, IDH3G, RBM4, MED23, KAT6B, MARK4, EPS15L1, H2AC25, EDEM1, UBE4B, ID1, PGK1, RUFY1, PRKAB1, SNU13, NDUFB8, SCAMP1, JUNB, LRPPRC, SMARCA5, NFX1, TSPYL4, HNRNPDL, HLTF, KARS1, TUBA1A, NCK2, CEP63, KIF4A, RANBP1, TRIB1, SMARCA2, UQCRB, JUND, CHD9, E2F1, ELK1, RBM5, MED13L, KIF15, CKAP5, KLF10, ELF4, FERMT2, NSDHL, GTSE1

Column: pone.0139446.s009.xlsx-GO_EnrichmentAnalisys-Unnamed_10
Caption: of the top 250 transcripts that are consistently up- and down-regulated in the cMap (**S2 Table**)  Paclitaxel optimal signature and GO enrichment analysis.(XLSX)  Click here for additional data file
Genes (71): PRKAG1, MED13L, ORC1, CHD9, PNN, KMT2A, SMARCA2, JUNB, SUPT3H, JUND, GLS, PHKA2, KAT6B, CEBPB, FERMT2, ELF4, SNRPD1, GTSE1, RBM5, NR3C1, RINT1, RELB, CREB3L2, HNRNPH3, SNX4, KRAS, UQCRB, SMUG1, NUSAP1, NCAPD2, CENPF, E2F1, UNG, PDIA5, NOP16, RALBP1, HERPUD1, MBD3, UBE2N, ETV1, ID1, FKBP14, SMARCC2, RAD17, VPS72, RANBP1, SMARCA5, NCK2, ELK1, MAP1S, PDS5A, KARS1, TOP2A, MDM2, HMG20A, PAX1, CKAP5, SEC61G, NCOR1, CNOT8, SLC25A22, FUBP1, SCAMP1, KIF15, KLHDC3, KIF2C, UQCRC2, IL1RN, SQLE, KLF10, PAPOLA

Column: pone.0139446.s009.xlsx-GO_EnrichmentAnalisys-Unnamed_11
Caption: of the top 250 transcripts that are consistently up- and down-regulated in the cMap (**S2 Table**)  Paclitaxel optimal signature and GO enrichment analysis.(XLSX)  Click here for additional data file
Genes (65): LRPPRC, SQLE, FOXJ2, CNOT8, RUFY1, TSPYL4, PSRC1, SNRPD1, SNU13, KIF15, KMT2A, MAP1S, SMUG1, UBE2N, TLR4, HSDL2, CEBPG, NCOR1, ETV1, ZBTB7A, RAD51D, SIRT7, MKI67, TUBGCP2, FUBP1, MED13L, PRDX3, PNN, KIF4A, RINT1, IPO9, GTSE1, UQCRB, DGCR8, COXFA4, JUNB, KLHDC3, KIF2C, LITAF, PRP4K, POLR3K, ELF4, E2F1, UQCRC2, POLD4, SMARCA5, SUGP1, HNRNPU, SUPT6H, MBD3, RING1, KAT6B, STARD3, FNDC3B, CEP63, MDM2, IDH3G, SEC61A1, SRPK2, NUSAP1, NCK2, SMARCC2, ELK1, SEC31A, SUPT3H

Column: pone.0139446.s009.xlsx-GO_EnrichmentAnalisys-Unnamed_12
Caption: of the top 250 transcripts that are consistently up- and down-regulated in the cMap (**S2 Table**)  Paclitaxel optimal signature and GO enrichment analysis.(XLSX)  Click here for additional data file
Genes (67): MARK4, MED13L, HAP1, KAT6B, ORC1, MOCS2, SNRPD1, LYN, PSMC3IP, KLF10, RBM4, TAF1B, TTF1, UNG, PNN, LRPPRC, SNX4, NDUFAF1, KIF4A, CENPF, HERPUD1, MAP1S, SIRT7, NCK2, MED23, ETV1, PRP4K, IDH2, KIF15, SEC31A, TNPO2, SMARCA2, JUNB, COXFA4, NR3C1, LDLR, DHX9, MKI67, SRPK2, NCOR1, FOXJ2, MDM2, PDS5A, FUBP1, NCAPG2, SEC61G, NFX1, TUBGCP4, HEXIM1, SMARCA5, MCM4, HNRNPDL, STAU2, NUSAP1, ELK1, KIF2C, ROCK2, FZR1, E2F1, VPS72, UQCRC2, XPO7, SMARCC2, NCAPD2, PGF, RANBP1, CKAP5

Column: pone.0139446.s009.xlsx-GO_EnrichmentAnalisys-Unnamed_13
Caption: of the top 250 transcripts that are consistently up- and down-regulated in the cMap (**S2 Table**)  Paclitaxel optimal signature and GO enrichment analysis.(XLSX)  Click here for additional data file
Genes (65): IDH3G, SIRT7, HLTF, GMCL1, SMARCD2, NAA15, PLK1, ZNF12, NCAPD2, SMARCC2, CREB3L2, RBM4, NCK2, RINT1, NR3C1, FOXJ2, KMT2A, MARK4, SAP18, PRP4K, SRPK2, DIAPH1, JUND, SPA17, MBD3, SQLE, SIPA1, STX3, NDUFAF1, KIF4A, PSMB10, FKBP14, LITAF, NUSAP1, HEXIM1, FUBP1, ZBTB7A, RXRA, MDM2, GLS, KAT6B, ORC1, NFX1, KIF15, MB, RBM5, ETV1, NDUFB8, XPO7, SPAG9, LRP3, HNRNPDL, FZR1, TUBA1A, KIF2C, GMEB2, INSIG1, SMARCA5, NCOR1, TNPO2, RAD17, MCM4, SNRPD1, GPSM2, TUBGCP2

Column: pone.0139446.s009.xlsx-GO_EnrichmentAnalisys-Unnamed_14
Caption: of the top 250 transcripts that are consistently up- and down-regulated in the cMap (**S2 Table**)  Paclitaxel optimal signature and GO enrichment analysis.(XLSX)  Click here for additional data file
Genes (56): NUSAP1, RBM5, TUBA1A, FOXJ2, RAB23, ELF4, MDM2, GTF3C4, FUBP1, NCK2, SMARCC2, GLS, LDB1, LITAF, TUBGCP2, SRPK2, KAT6B, RXRA, HLTF, MED23, PPP5C, TIMM10, MED13L, TBP, NCAPG2, NCOR1, NR3C1, RBM4, GPSM2, NUP58, MARK4, RAD51D, IL16, HMG20A, PSMB10, PSRC1, PDS5A, SPRY1, FERMT2, TTF1, VPS72, PBX3, MKI67, SIRT7, MAP1S, PRP4K, SMARCA2, PNISR, TUBGCP4, NDUFB8, KARS1, INSIG1, SUGP1, SYT1, KIF2C, SIRT5

Column: pone.0139446.s009.xlsx-GO_EnrichmentAnalisys-Unnamed_15
Caption: of the top 250 transcripts that are consistently up- and down-regulated in the cMap (**S2 Table**)  Paclitaxel optimal signature and GO enrichment analysis.(XLSX)  Click here for additional data file
Genes (55): ZBTB7A, PPP5C, VPS72, NCAPD2, PRKAB1, SMARCA2, NUSAP1, LRPPRC, SUGP1, KIF4A, MARK4, PLK1, RING1, GMCL1, GPSM2, MED13L, RETSAT, SIRT5, SIRT7, GLS, HMG20A, MKI67, SMARCC2, H2AC17, SYT1, RBM4, RBM5, LYN, RAD17, TNPO2, ELK1, TUBGCP4, SMARCA5, NSDHL, SNU13, JUND, NCOA3, METTL3, USO1, NR3C1, PDE3B, SS18L1, TUBGCP2, UBE2N, LITAF, NCK2, FUBP1, SUGP2, TTF1, ID1, SMUG1, TLE1, PSMC3IP, NCOR1, SFN

Column: pone.0139446.s009.xlsx-GO_EnrichmentAnalisys-Unnamed_16
Caption: of the top 250 transcripts that are consistently up- and down-regulated in the cMap (**S2 Table**)  Paclitaxel optimal signature and GO enrichment analysis.(XLSX)  Click here for additional data file
Genes (49): TRIB1, HMG20A, PSRC1, TUT4, SON, HNRNPU, FUBP1, SRSF8, SETD2, ORC1, SMARCC2, PDS5A, TRAPPC9, RPL28, PSMB10, VAMP3, NR3C1, VPS72, JUNB, SLC25A22, SIRT7, NCAPD2, NCOA3, MAP1S, GPSM2, PBX3, PPP5C, TUBA1A, PAPOLA, TNPO2, H2BC9, TLE1, NFATC1, NCOR1, TUBGCP4, GMCL1, ZBTB7A, TRIM32, KMT2A, LITAF, SMUG1, RBM4, SUGP2, KIF4A, POMGNT1, SUPT3H, SLC29A2, GTF3C4, SMARCA5

Column: pone.0139446.s009.xlsx-GO_EnrichmentAnalisys-Unnamed_17
Caption: of the top 250 transcripts that are consistently up- and down-regulated in the cMap (**S2 Table**)  Paclitaxel optimal signature and GO enrichment analysis.(XLSX)  Click here for additional data file
Genes (45): KLF10, TUBA1A, RANBP1, LRCH4, PLK1, NCOR1, NSDHL, SRSF8, XPO7, RPL37A, NOP16, SMARCC2, NR4A2, NAA15, SCAMP1, NUSAP1, SIRT7, PRDX3, SUPT3H, PCTP, TSEN2, UBE2N, TNFSF9, TBP, TLE1, PSMC3IP, SMARCD2, PAPOLA, MARK4, GTF3C4, ID1, SMARCA2, RING1, COXFA4, MBD3, PNN, GMEB2, GMCL1, SAP18, NCAPD2, HEXIM1, NFATC1, UQCRB, TUBGCP2, LYN

Column: pone.0139446.s009.xlsx-GO_EnrichmentAnalisys-Unnamed_18
Caption: of the top 250 transcripts that are consistently up- and down-regulated in the cMap (**S2 Table**)  Paclitaxel optimal signature and GO enrichment analysis.(XLSX)  Click here for additional data file
Genes (46): RING1, NFATC1, PDE3B, IDH3G, JUNB, ORC1, SUPT6H, TSEN2, NFX1, TUBGCP2, HMG20A, HLTF, MBD3, HEXIM1, MAP1S, NUSAP1, PLK1, PDS5A, RBM4, PAX1, MED13L, PDLIM5, RPS28, NCOR1, PNN, SS18L1, TUBA1A, H2AC25, TSPYL4, TUBGCP4, SMARCA2, TOP2A, UBE4B, PRP4K, MDM2, SMARCD2, RAD17, IVD, SMARCC2, IL16, SEC31A, RANBP1, GTSE1, UNG, UQCRC2, NDUFAF1

Column: pone.0139446.s009.xlsx-GO_EnrichmentAnalisys-Unnamed_19
Caption: of the top 250 transcripts that are consistently up- and down-regulated in the cMap (**S2 Table**)  Paclitaxel optimal signature and GO enrichment analysis.(XLSX)  Click here for additional data file
Genes (40): TUBGCP2, NDUFB8, MED23, UBR2, HMG20A, TSPYL4, PDS5A, SMARCA5, PPP5C, RBM4, HAP1, RCAN1, KIF4A, TUBGCP4, ZMAT3, PDIA5, NUSAP1, PSRC1, SEC61A1, ZNF12, MED13L, USP14, SUGP1, RAD51D, TOP2A, NR4A2, HLTF, PLK1, NOP16, TTF1, JUND, JUNB, XPO7, MARK4, SNRPD1, PNN, NFATC1, SMARCC2, KLF10, RAD17

Column: pone.0139446.s009.xlsx-GO_EnrichmentAnalisys-Unnamed_20
Caption: of the top 250 transcripts that are consistently up- and down-regulated in the cMap (**S2 Table**)  Paclitaxel optimal signature and GO enrichment analysis.(XLSX)  Click here for additional data file
Genes (37): SMARCC2, RBM5, PKP1, SMPD1, LRCH4, SEC61G, POLD4, TUT4, RBM4, JUND, TUBGCP4, VPS72, PDS5A, MED13L, NR3C1, TTF1, IDH3G, ZNF12, RANBP1, RPL10, HNRNPDL, PSMD12, NAA15, NOP16, KMT2A, TBP, MICALL1, KRAS, PRDX3, UBE2N, PLK1, NRF1, NUSAP1, RINT1, HMG20A, SUPT3H, MDM2

Column: pone.0139446.s009.xlsx-GO_EnrichmentAnalisys-Unnamed_21
Caption: of the top 250 transcripts that are consistently up- and down-regulated in the cMap (**S2 Table**)  Paclitaxel optimal signature and GO enrichment analysis.(XLSX)  Click here for additional data file
Genes (35): SIRT7, NFATC2IP, TRIM32, KMT2A, PLK1, ZBTB7A, LDB1, MKI67, LYN, SMARCD2, PSMB10, OXSM, NCOR1, MED23, LRPPRC, KIF15, PDS5A, IDH3G, HNRNPDL, RANBP1, STAU2, TAF1B, SEC31A, MBD3, RPS28, SQLE, POLR3K, VPS72, TRIB1, RBM5, JUNB, PAX1, UBE2N, KAT6B, PSRC1
